Paper: PMC5746598
Source: Rummagene, which extracts columns of genes from supplementary tables. Genes are given as human symbols even where the study used another organism, and not in the table's order.

Column: mmc2.xlsx-pgFilt5-Unnamed_7
Caption: α-hemagglutinin (α-HA) antibodies and elution with a HA peptide using label-free quantification (Figure 1B; **Table S1**)  Table S1. Mass Spectrometry Results Summary, Related to Figure 1
Genes (2341): AAAS, AAR2, AARS1, AARS2, AASDHPPT, AATF, ABCC1, ABCC4, ABCD3, ABCE1, ABCF1, ABCF2, ABCF3, ABLIM1, ABT1, ACAA2, ACACA, ACAD9, ACADM, ACADVL, ACAT1, ACBD3, ACIN1, ACLY, ACO2, ACOT13, ACOT7, ACOT9, ACOX1, ACP1, ACSL3, ACSL4, ACTG1, ACTL6A, ACTN1, ACTN4, ACTR10, ACTR1A, ACTR2, ACTR3, ACTR8, ADAR, ADNP, ADRM1, ADSL, ADSS2, AFAP1, AFDN, AFG2B, AFG3L2, AGK, AGPAT5, AGPS, AHCTF1, AHCY, AHNAK, AHSA1, AIDA, AIFM1, AIMP1, AIMP2, AIP, AK2, AKAP1, AKAP10, AKAP17A, AKAP8, AKAP8L, AKR1A1, AKR1B1, ALDH16A1, ALDH18A1, ALDH1B1, ALDH3A2, ALDH7A1, ALDH9A1, ALDOA, ALDOC, ALKBH5, ALYREF, ANAPC1, ANAPC7, ANKFY1, ANKRD17, ANKRD28, ANKRD40, ANKRD50, ANLN, ANTXR2, ANXA1, ANXA11, ANXA5, ANXA6, ANXA7, AP1B1, AP1G1, AP1M1, AP2A1, AP2A2, AP2B1, AP2M1, AP2S1, AP3B1, AP3D1, AP3M1, AP3S1, APEH, APEX1, API5, APMAP, APOL2, APOO, APRT, AQR, ARAF, ARAP1, ARCN1, ARF4, ARG1, ARGLU1, ARHGDIA, ARHGEF1, ARHGEF10, ARHGEF2, ARHGEF40, ARHGEF7, ARID2, ARL1, ARL3, ARL6IP5, ARL8A, ARMC10, ARPC1A, ARPC1B, ARPC2, ARPC3, ARPC5L, ASCC1, ASCC3, ASH2L, ASL, ASNS, ASPH, ASPM, ATAD1, ATAD3A, ATAD3B, ATG7, ATIC, ATL2, ATL3, ATP1A1, ATP1B1, ATP1B3, ATP2A2, ATP5F1A, ATP5F1B, ATP5F1C, ATP5F1D, ATP5ME, ATP5MF, ATP5MG, ATP5MK, ATP5PB, ATP5PD, ATP5PO, ATP6V1A, ATP6V1B2, ATP6V1C1, ATRX, ATXN10, ATXN2L, AUP1, AURKA, AURKB, AXL, B2M, BAG2, BAG3, BAG5, BAIAP2, BASP1, BAX, BAZ1A, BAZ1B, BCAP31, BCAR1, BCAR3, BCCIP, BCLAF1, BCR, BID, BIRC6, BLM, BMS1, BNIP1, BOP1, BPIFB1, BPNT1, BPNT2, BPTF, BRAT1, BRD8, BRIX1, BSG, BTAF1, BUB3, BUD31, BYSL, BZW1, BZW2, C11orf98, C1orf35, CACYBP, CAD, CALCOCO2, CALD1, CALML5, CALR, CALU, CAMK2D, CAND1, CANX, CAP1, CAPN1, CAPN2, CAPNS1, CAPRIN1, CAPZA1, CAPZA2, CAPZB, CARM1, CARS1, CASP3, CAV1, CAVIN1, CAVIN2, CBFB, CBX1, CBX3, CBX5, CC2D1A, CCAR1, CCAR2, CCDC12, CCDC124, CCDC22, CCDC47, CCDC50, CCDC71L, CCDC86, CCDC88A, CCN1, CCNB1, CCNT1, CCT2, CCT3, CCT4, CCT5, CCT6A, CCT7, CCT8, CD109, CD2AP, CD44, CD47, CD55, CD59, CDC123, CDC16, CDC20, CDC23, CDC37, CDC40, CDC42, CDC42BPA, CDC42BPB, CDC42EP1, CDC45, CDC5L, CDC73, CDCA2, CDIPT, CDK12, CDK2, CDK4, CDK5, CDK5RAP1, CDK5RAP3, CDK7, CDK8, CDK9, CDKAL1, CDKN2AIP, CEBPB, CEBPZ, CELF1, CENPB, CENPF, CERS2, CFAP20, CFL1, CFL2, CGGBP1, CHAF1A, CHAF1B, CHAMP1, CHCHD3, CHD4, CHERP, CHID1, CHORDC1, CHTOP, CIAO1, CIAO2B, CIAPIN1, CIP2A, CIRBP, CISD1, CISD2, CIT, CKAP4, CKAP5, CLCC1, CLIC1, CLIC4, CLINT1, CLP1, CLPB, CLPP, CLPX, CLTA, CLTB, CLTC, CLUH, CMC1, CMPK1, CMSS1, CMTR1, CNBP, CNDP2, CNN2, CNN3, CNOT1, CNOT10, CNOT9, CNP, CNRIP1, COA3, COA7, COIL, COL14A1, COL1A1, COL1A2, COLGALT1, COMT, COPA, COPB1, COPB2, COPE, COPG1, COPS2, COPS3, COPS4, COPS5, COPS6, COPS8, CORO1B, CORO1C, COTL1, COX20, COX4I1, COX5A, COX5B, COX6C, COXFA4, CPD, CPNE1, CPNE2, CPNE3, CPOX, CPSF1, CPSF2, CPSF3, CPSF4, CPSF6, CPSF7, CRNKL1, CRTAP, CRYZ, CS, CSDE1, CSE1L, CSNK1A1, CSNK2A2, CSRP1, CSRP2, CSTF1, CSTF2, CSTF3, CTBP1, CTBP2, CTCF, CTNNA1, CTNNB1, CTNNBL1, CTNND1, CTPS1, CTPS2, CTR9, CTSC, CTSD, CTTN, CUL1, CUL2, CUL3, CUL4A, CUL4B, CUL5, CUX1, CWC15, CWC22, CWC27, CYB5A, CYB5B, CYC1, CYCS, CYFIP1, CYP20A1, CYP51A1, DAD1, DAP3, DAPK3, DARS1, DARS2, DAXX, DAZAP1, DBN1, DBNL, DCAF1, DCAF13, DCAF7, DCD, DCPS, DCTN2, DCTN3, DCTN5, DCTPP1, DCUN1D5, DDB1, DDOST, DDRGK1, DDX1, DDX10, DDX17, DDX18, DDX20, DDX21, DDX23, DDX24, DDX27, DDX28, DDX31, DDX39A, DDX39B, DDX41, DDX42, DDX46, DDX47, DDX49, DDX5, DDX50, DDX51, DDX52, DDX54, DDX56, DDX6, DECR1, DEK, DERL1, DHCR7, DHODH, DHPS, DHRS7B, DHX15, DHX16, DHX29, DHX30, DHX34, DHX36, DHX37, DHX38, DHX57, DHX8, DHX9, DIAPH1, DIAPH3, DIMT1, DIS3, DKC1, DLAT, DLD, DLST, DMAC2L, DMAP1, DNAAF5, DNAJA1, DNAJA2, DNAJA3, DNAJB1, DNAJB11, DNAJB12, DNAJB6, DNAJC10, DNAJC11, DNAJC13, DNAJC19, DNAJC2, DNAJC7, DNAJC8, DNAJC9, DNM1L, DNM2, DNMT1, DNPEP, DOCK10, DOCK7, DPF2, DPM1, DPM3, DPP9, DPYSL2, DPYSL3, DRAP1, DRG1, DRG2, DSC1, DSP, DSTN, DTYMK, DUS2, DUS3L, DUT, DYNC1H1, DYNC1I2, DYNC1LI1, DYNC1LI2, DYNLL1, EBNA1BP2, EBP, ECHDC1, ECI2, EDC3, EDC4, EDF1, EEA1, EEF1D, EEF1G, EEF2, EFHD2, EFTUD2, EGFR, EGLN1, EHD1, EHD2, EHD4, EHMT1, EHMT2, EIF2A, EIF2AK2, EIF2AK4, EIF2B1, EIF2B3, EIF2B4, EIF2B5, EIF2D, EIF2S1, EIF2S2, EIF3A, EIF3B, EIF3D, EIF3E, EIF3F, EIF3G, EIF3H, EIF3I, EIF3K, EIF3L, EIF3M, EIF4A1, EIF4A3, EIF4B, EIF4E, EIF4G1, EIF4G2, EIF4H, EIF5, EIF5B, EIF6, ELAC2, ELAVL1, ELOB, ELOC, ELP1, ELP3, EMC1, EMC3, EMC6, EMC7, EMD, EMILIN1, ENAH, ENG, ENO1, ENY2, EP400, EPB41L2, EPC1, EPC2, EPHA2, EPHX1, EPRS1, EPS8, ERAL1, ERBIN, ERC2, ERCC2, ERGIC3, ERH, ERLEC1, ERLIN1, ERLIN2, ERO1A, ERP29, ERP44, ESF1, ESYT1, ETF1, ETFA, ETFB, EWSR1, EXD2, EXOSC1, EXOSC10, EXOSC4, EXOSC6, EXOSC7, EXOSC8, EXOSC9, EZR, FABP5, FAF1, FAF2, FAM120A, FAM162A, FAM3C, FAM91A1, FANCD2, FANCI, FAR1, FARS2, FARSA, FARSB, FASN, FASTKD2, FASTKD4, FASTKD5, FAU, FBL, FBXL18, FBXO22, FDFT1, FDPS, FDX1, FEN1, FERMT2, FGF2, FH, FHL2, FHOD1, FIP1L1, FKBP4, FKBP5, FKBP8, FLAD1, FLCN, FLII, FLNA, FLNB, FLNC, FLOT1, FMNL2, FMNL3, FMR1, FN3KRP, FNDC3A, FNDC3B, FOSL1, FOXK1, FOXR2, FOXRED1, FPGS, FSCN1, FTL, FTSJ3, FUBP1, FUBP3, FUS, FUT8, FXR1, FYCO1, G3BP1, G3BP2, G6PD, GADD45GIP1, GALNT2, GALNT7, GANAB, GAPDH, GAPVD1, GAR1, GART, GATAD2A, GATAD2B, GATD3, GBE1, GCN1, GDI2, GEMIN5, GEMIN7, GET4, GFM1, GFPT1, GGCT, GHITM, GIGYF2, GIPC1, GLG1, GLIPR1, GLIPR2, GLO1, GLS, GMPS, GNA11, GNA13, GNAI1, GNAI2, GNAI3, GNAS, GNB1, GNB1L, GNB2, GNG12, GNG5, GNL2, GNL3, GNL3L, GNPAT, GNPDA1, GOLGA3, GOLIM4, GOPC, GOSR2, GOT1, GOT2, GPATCH11, GPATCH4, GPD2, GPHN, GPI, GPKOW, GPN1, GPS1, GPX1, GPX8, GRB2, GRHPR, GRPEL1, GRSF1, GRWD1, GSN, GSR, GSS, GSTO1, GSTP1, GTF2B, GTF2F1, GTF2F2, GTF2I, GTF3C1, GTF3C2, GTF3C3, GTF3C4, GTF3C5, GTPBP10, GTPBP4, GYS1, H1-0, H1-10, H1-2, H1-3, H1-4, H1-5, H4C1, HACD3, HACL2, HADH, HADHA, HADHB, HARS1, HAT1, HAX1, HCCS, HCFC1, HCFC2, HDAC1, HDAC2, HDHD5, HDLBP, HEATR1, HECTD1, HERC2, HEXB, HINT1, HIP1R, HK1, HK2, HM13, HMG20A, HMGA1, HMGA2, HMGB2, HMOX2, HNRNPA0, HNRNPA2B1, HNRNPA3, HNRNPAB, HNRNPC, HNRNPD, HNRNPDL, HNRNPF, HNRNPH1, HNRNPH2, HNRNPH3, HNRNPK, HNRNPL, HNRNPM, HNRNPR, HNRNPU, HNRNPUL1, HP1BP3, HPRT1, HS2ST1, HSD17B10, HSD17B4, HSP90AA1, HSP90AB1, HSP90B1, HSPA4, HSPA4L, HSPA5, HSPA8, HSPA9, HSPB1, HSPBP1, HSPD1, HSPE1, HSPH1, HUWE1, HYOU1, IARS1, IARS2, IDE, IDH3A, IDH3B, IFI16, IGF2BP1, IGF2BP2, IGF2BP3, IGF2R, IK, IKBIP, ILF2, ILF3, ILK, IMMT, IMP3, IMP4, IMPA1, IMPDH2, INCENP, INTS1, INTS10, INTS11, INTS13, INTS6, IPO4, IPO5, IPO7, IPO9, IQGAP1, IQGAP3, IRAK2, IRF2BP2, ITGA3, ITGA6, ITGB1, IVD, JMJD6, JUNB, JUP, KANSL2, KARS1, KAT5, KAT7, KCTD4, KCTD9, KDM1A, KDM2A, KGD4, KHDRBS1, KHSRP, KIF11, KIF14, KIF2A, KIF2C, KIF4A, KIF5B, KLC1, KLC2, KMT2D, KPNA1, KPNA2, KPNA3, KPNA4, KPNA6, KPNB1, KRR1, KRT18, KTN1, LACTB, LAMB1, LAMC1, LAMP1, LAMTOR1, LANCL1, LANCL2, LAP3, LARP1, LARP4, LARP4B, LARP7, LARS1, LAS1L, LASP1, LBR, LDHA, LDHB, LEMD2, LETM1, LGALS1, LGALS3BP, LIMA1, LIMS1, LIN7C, LLGL1, LLPH, LMAN1, LMAN2, LMNA, LMNB1, LMNB2, LMO7, LNPEP, LONP1, LPCAT1, LRPAP1, LRPPRC, LRRC40, LRRC47, LRRC59, LRRFIP1, LRRFIP2, LSG1, LSM4, LSM6, LSM8, LTA4H, LTN1, LTV1, LUC7L, LUC7L3, LUZP1, LYAR, LYN, LYPLA1, LYPLA2, LYRM7, LYZ, M6PR, MACF1, MACROH2A1, MAD1L1, MAD2L1, MAEA, MAGEB2, MAGEC1, MAGEC2, MAGOHB, MAGT1, MAK16, MAN2A1, MANF, MAP1B, MAP2K1, MAP2K3, MAP2K4, MAP4, MAP7D1, MAPK1, MAPRE1, MARCKS, MARCKSL1, MAT2A, MAT2B, MATR3, MAX, MBD1, MBTD1, MCAM, MCCC2, MCM2, MCM3, MCM3AP, MCM4, MCM5, MCM6, MCM7, MCMBP, MCRS1, MCTS1, MDH1, MDH2, MDN1, ME2, MEAK7, MED14, MED17, MED20, MEPCE, METAP1, METAP2, METTL13, METTL2B, MFAP1, MFN2, MICAL3, MIF, MIS18A, MKI67, MKLN1, MKRN2, MLEC, MLF2, MLH1, MME, MMGT1, MMS19, MOGS, MON2, MORC2, MOV10, MPHOSPH10, MPRIP, MRE11, MRM1, MRPL1, MRPL11, MRPL12, MRPL13, MRPL14, MRPL15, MRPL16, MRPL17, MRPL18, MRPL19, MRPL2, MRPL20, MRPL21, MRPL22, MRPL23, MRPL24, MRPL27, MRPL3, MRPL37, MRPL38, MRPL39, MRPL4, MRPL40, MRPL41, MRPL43, MRPL44, MRPL45, MRPL46, MRPL47, MRPL48, MRPL51, MRPL53, MRPL55, MRPL58, MRPL9, MRPS11, MRPS12, MRPS14, MRPS15, MRPS16, MRPS18A, MRPS18B, MRPS2, MRPS21, MRPS22, MRPS23, MRPS25, MRPS26, MRPS27, MRPS28, MRPS30, MRPS31, MRPS33, MRPS34, MRPS35, MRPS5, MRPS6, MRPS7, MRPS9, MRTO4, MSH2, MSH6, MSI2, MSN, MT-ATP8, MT-CO2, MTA1, MTA2, MTCH2, MTCL2, MTDH, MTERF3, MTG2, MTHFD1, MTHFD1L, MTHFD2, MTOR, MTPAP, MTPN, MTREX, MTX2, MYBBP1A, MYCBP, MYCBP2, MYCN, MYEF2, MYG1, MYH10, MYH9, MYL6, MYLK, MYO1B, MYO1C, MYO6, MYO9B, MYOF, NAA10, NAA15, NAA50, NACA, NACC1, NAE1, NAMPT, NAP1L1, NAP1L4, NARS1, NASP, NAT10, NBAS, NCAPD2, NCAPD3, NCAPG, NCAPG2, NCAPH, NCBP1, NCBP2, NCBP3, NCEH1, NCKAP1, NCLN, NCOA5, NCOR1, NDUFA10, NDUFA2, NDUFA5, NDUFA6, NDUFA8, NDUFA9, NDUFAF2, NDUFAF3, NDUFAF4, NDUFAF7, NDUFB10, NDUFB3, NDUFB4, NDUFB5, NDUFB6, NDUFB7, NDUFB9, NDUFC2, NDUFS1, NDUFS2, NDUFS3, NDUFS5, NDUFS7, NDUFS8, NDUFV1, NEDD4L, NELFB, NF2, NFIC, NFS1, NFYC, NGDN, NHERF1, NHP2, NIBAN1, NIFK, NIP7, NIPSNAP2, NKRF, NLE1, NLN, NMD3, NME6, NME7, NOA1, NOB1, NOC2L, NOC3L, NOC4L, NOL10, NOL11, NOL6, NOL7, NOL9, NOLC1, NOM1, NONO, NOP10, NOP14, NOP16, NOP2, NOP53, NOP56, NOP58, NOP9, NOSIP, NOTCH2, NPEPPS, NPM1, NQO1, NRAS, NRDC, NRP1, NSA2, NSD2, NSD3, NSDHL, NSF, NSFL1C, NSMCE3, NSUN2, NT5DC2, NT5E, NTPCR, NUCLEOLIN, NUDC, NUDCD1, NUDCD2, NUDCD3, NUDT21, NUDT5, NUFIP1, NUFIP2, NUMA1, NUP107, NUP133, NUP153, NUP155, NUP160, NUP188, NUP205, NUP214, NUP35, NUP37, NUP42, NUP43, NUP50, NUP62, NUP85, NUP88, NUP93, NUP98, NVL, NXF1, OAT, OGDH, OGT, OLA1, OPA1, OSBPL11, OSBPL8, OSBPL9, OSTC, OVCA2, OXA1L, OXSR1, P3H1, P3H2, P3H3, P4HA1, P4HB, PA2G4, PAAF1, PABPC1, PABPC4, PABPN1, PAF1, PAFAH1B1, PAFAH1B3, PAICS, PAIP1, PAK1IP1, PAK2, PALLD, PALM2AKAP2, PAPSS1, PAPSS2, PARK7, PARN, PARP1, PAWR, PAXBP1, PBDC1, PBK, PBRM1, PCBP1, PCID2, PCM1, PCNA, PCNP, PDAP1, PDCD11, PDCD2, PDCD2L, PDCD5, PDCD6, PDCD6IP, PDE12, PDHA1, PDHB, PDHX, PDIA3, PDIA4, PDIA6, PDLIM1, PDLIM4, PDLIM5, PDLIM7, PDS5A, PDS5B, PDSS1, PDSS2, PEBP1, PELO, PELP1, PES1, PEX14, PFAS, PFDN1, PFDN2, PFKM, PFKP, PFN1, PFN2, PGAM5, PGD, PGK1, PGLS, PGM1, PGM2, PGP, PGRMC1, PGRMC2, PHAX, PHB1, PHB2, PHF14, PHF5A, PHF6, PHGDH, PHLDA2, PHLDB2, PICALM, PIGR, PIGT, PIK3C3, PINX1, PKM, PKN2, PLAA, PLEC, PLIN3, PLK1, PLOD1, PLOD3, PLP2, PLRG1, PLS1, PLS3, PML, PMPCA, PMPCB, PNKD, PNN, PNO1, PNP, PNPT1, PODXL, POGZ, POLA1, POLD1, POLD3, POLDIP2, POLE, POLR1A, POLR1B, POLR1C, POLR1E, POLR1F, POLR1G, POLR2A, POLR2B, POLR2C, POLR2E, POLR2H, POLR2K, POLR3A, POLR3B, POLR3C, POLR3D, POLR3E, POLR3F, POLRMT, POP1, POR, PPA1, PPA2, PPAT, PPIA, PPIB, PPID, PPIF, PPIH, PPIL1, PPM1G, PPME1, PPP1CA, PPP1CB, PPP1CC, PPP1R10, PPP1R12A, PPP1R18, PPP1R9B, PPP2CA, PPP2CB, PPP2R1A, PPP2R1B, PPP2R2A, PPP2R5D, PPP4C, PPP4R1, PPP4R3A, PPP5C, PPP6C, PPP6R1, PPP6R3, PPT1, PPWD1, PRAF2, PRDX1, PRDX2, PRDX3, PRDX4, PRDX6, PREB, PRIM1, PRIM2, PRKAA1, PRKACB, PRKAG1, PRKAR1A, PRKAR2A, PRKAR2B, PRKCA, PRKCI, PRKCSH, PRKDC, PRMT1, PRMT3, PRMT5, PRNP, PRP4K, PRPF19, PRPF3, PRPF31, PRPF38A, PRPF38B, PRPF4, PRPF40A, PRPF6, PRPF8, PRPS1, PRPSAP2, PRR4, PRRC2C, PSAT1, PSIP1, PSMA1, PSMA2, PSMA3, PSMA4, PSMA5, PSMA6, PSMA7, PSMB1, PSMB2, PSMB3, PSMB4, PSMB5, PSMB6, PSMB7, PSMC1, PSMC2, PSMC3, PSMC4, PSMC5, PSMC6, PSMD1, PSMD10, PSMD11, PSMD12, PSMD13, PSMD14, PSMD2, PSMD3, PSMD4, PSMD5, PSMD6, PSMD7, PSMD8, PSME1, PSME2, PSME3, PSME4, PSMG1, PSMG2, PTBP1, PTCD3, PTDSS1, PTGES3, PTK2, PTMA, PTPN1, PTPN11, PTPN23, PTPRF, PTRH2, PUF60, PUM3, PURB, PUS1, PWP1, PWP2, PXN, PYCR3, PYGL, QKI, RAB10, RAB11FIP5, RAB13, RAB14, RAB18, RAB1A, RAB21, RAB29, RAB35, RAB3GAP2, RAB5C, RAB7A, RAB8A, RABGGTB, RAC2, RACGAP1, RACK1, RAD21, RAD23B, RAD50, RAE1, RAI14, RALA, RALB, RALY, RAN, RANBP1, RANBP2, RANBP9, RANGAP1, RAP1A, RAP1B, RAP2B, RARS1, RASA1, RAVER1, RB1, RBBP4, RBBP5, RBBP7, RBM10, RBM12B, RBM14, RBM15, RBM17, RBM19, RBM22, RBM25, RBM28, RBM3, RBM34, RBM39, RBM42, RBM6, RBM7, RBM8A, RBMX, RBMX2, RBMXL1, RBX1, RCBTB1, RCC1, RCC1L, RCC2, RCL1, RCN1, RCN2, RCOR1, RDH13, RDX, RECQL, REEP5, RELA, REXO4, RFC1, RFC2, RFC3, RFC4, RFC5, RFT1, RFTN1, RHEB, RHOA, RHOG, RHOT2, RIC8A, RICTOR, RIF1, RING1, RIOK1, RIOX2, RLIG1, RMND1, RMND5A, RNASEH2B, RNF114, RNF2, RNF213, RNF5, RNH1, RNMT, RNPEP, RNPS1, RO60, ROCK2, RP2, RPA1, RPA2, RPA3, RPAP3, RPF1, RPF2, RPL10, RPL10A, RPL11, RPL12, RPL13, RPL14, RPL15, RPL18, RPL18A, RPL19, RPL21, RPL22, RPL22L1, RPL23, RPL23A, RPL24, RPL26, RPL26L1, RPL27, RPL27A, RPL28, RPL29, RPL3, RPL30, RPL31, RPL32, RPL34, RPL35, RPL35A, RPL36, RPL36AL, RPL37, RPL37A, RPL38, RPL4, RPL5, RPL6, RPL7, RPL7A, RPL8, RPL9, RPLP2, RPN1, RPN2, RPP25L, RPP30, RPRD1A, RPRD1B, RPS11, RPS12, RPS13, RPS14, RPS15, RPS15A, RPS17, RPS18, RPS19, RPS2, RPS20, RPS21, RPS23, RPS24, RPS25, RPS27, RPS27L, RPS28, RPS29, RPS3, RPS3A, RPS5, RPS6, RPS7, RPS8, RPS9, RPSA, RPUSD2, RRAS2, RRBP1, RRM1, RRM2, RRP1, RRP12, RRP15, RRP1B, RRP8, RRP9, RRS1, RSF1, RSL1D1, RSL24D1, RSU1, RTCB, RTF2, RTN4, RTRAF, RUNX1, RUVBL1, RUVBL2, S100A10, S100A11, S100A6, S100A8, S100A9, SACK1D, SACM1L, SACS, SAE1, SAFB, SAFB2, SAMD1, SAMM50, SAP18, SAP30BP, SAR1A, SARNP, SART1, SART3, SBDS, SBNO1, SCAF11, SCAMP2, SCAMP3, SCCPDH, SCFD1, SCFD2, SCO1, SCO2, SCP2, SCRIB, SCRN1, SDAD1, SDCBP, SDF2L1, SDF4, SDHA, SDHB, SEC11A, SEC13, SEC22B, SEC23A, SEC23B, SEC23IP, SEC24B, SEC24C, SEC31A, SEC61B, SEC61G, SEC62, SEC63, SEH1L, SELENOK, SEMA7A, SENP1, SERBP1, SERPINB6, SERPINB8, SERPINH1, SF1, SF3A1, SF3A2, SF3A3, SF3B1, SF3B2, SF3B3, SF3B4, SF3B6, SFPQ, SFXN1, SFXN3, SGO2, SH3BGRL3, SH3GL1, SH3KBP1, SHMT1, SHMT2, SIL1, SIN3A, SIPA1L3, SKP1, SLC16A1, SLC1A5, SLC25A1, SLC25A12, SLC25A13, SLC25A22, SLC25A24, SLC25A3, SLC25A5, SLC25A6, SLC2A1, SLC30A7, SLC39A14, SLC39A7, SLC3A2, SLC4A1AP, SLC4A7, SLC7A5, SLIRP, SLK, SLU7, SLX9, SMAD5, SMARCA1, SMARCA2, SMARCA4, SMARCA5, SMARCAD1, SMARCB1, SMARCC1, SMARCC2, SMARCD1, SMARCD2, SMARCE1, SMC1A, SMC1B, SMC2, SMC3, SMC4, SMC5, SMC6, SMCHD1, SMIM20, SMNDC1, SMPD4, SMS, SMTN, SMU1, SMURF2, SNAP23, SND1, SNRNP200, SNRNP40, SNRNP70, SNRPA, SNRPA1, SNRPB2, SNRPD1, SNRPD2, SNRPD3, SNRPE, SNRPF, SNTB1, SNTB2, SNUPN, SNW1, SNX1, SNX27, SNX3, SNX5, SNX8, SOAT1, SON, SPAG9, SPCS2, SPCS3, SPECC1, SPOUT1, SPRYD7, SPTAN1, SPTBN1, SPTLC1, SPTLC2, SQSTM1, SRBD1, SRC, SRCAP, SREBF1, SRFBP1, SRI, SRM, SRP14, SRP19, SRP54, SRP68, SRP72, SRP9, SRPK1, SRPRA, SRPRB, SRRM1, SRRM2, SRRT, SRSF1, SRSF10, SRSF11, SRSF2, SRSF3, SRSF5, SRSF6, SRSF7, SRSF9, SSB, SSBP1, SSR1, SSR4, SSRP1, STAG2, STARD9, STAT1, STAU1, STIP1, STK26, STMN1, STOML2, STRAP, STRBP, STT3A, STT3B, STX12, STX18, STX4, STX8, STXBP3, SUB1, SUCLA2, SUCLG1, SUCLG2, SUGP2, SUGT1, SUMO1, SUN1, SUPT16H, SUPT5H, SUPT6H, SURF4, SURF6, SWAP70, SYNCRIP, SYNGR2, TAGLN2, TALDO1, TARBP1, TARBP2, TARDBP, TARS1, TARS2, TASOR, TBC1D4, TBCB, TBCD, TBK1, TBL1XR1, TBL2, TBL3, TCEA1, TCERG1, TCF12, TCOF1, TCP1, TDP2, TECR, TELO2, TENM3, TEX10, TEX264, TFAM, TFAP4, TFB2M, TFCP2, TFG, TFRC, TGM2, THAP11, THOC1, THOC2, THOC5, THOC6, THOP1, THRAP3, THUMPD1, THUMPD3, THY1, TIAL1, TIMM13, TIMM21, TIMM44, TIMM50, TIMM8B, TIMMDC1, TIPRL, TJP1, TJP2, TK1, TKT, TLN1, TM9SF2, TM9SF3, TMA16, TMCO1, TMED10, TMED4, TMED9, TMEM109, TMEM11, TMEM33, TMEM41B, TMEM43, TMLHE, TMOD3, TMPO, TMTC3, TMX1, TMX2, TMX3, TNPO1, TNPO3, TOE1, TOMM20, TOMM22, TOMM40, TOMM5, TOMM70, TOP1, TOP2A, TOP2B, TOP3A, TOR1AIP1, TOR1AIP2, TPD52L2, TPI1, TPM1, TPM4, TPP2, TPR, TPX2, TRA2A, TRA2B, TRAF2, TRAM1, TRAP1, TRAPPC3, TRAPPC5, TRIM21, TRIM25, TRIM28, TRIM56, TRIO, TRIP12, TRIP13, TRIP6, TRIR, TRMT1, TRMT10C, TRMT112, TRMT2A, TRMU, TRPC4AP, TRRAP, TRUB2, TSG101, TSLIG3A, TSR1, TTC1, TTC4, TTLL12, TUBA1C, TUBB, TUBB3, TUBB4B, TUBB6, TUBB8, TUFM, TWF1, TWF2, TXLNG, TXN, TXNDC12, TXNDC5, TXNL1, TXNRD1, TYMS, U2AF2, U2SURP, UACA, UAP1, UBA1, UBA2, UBAP2, UBAP2L, UBE2C, UBE2D3, UBE2G2, UBE2I, UBE2K, UBE2M, UBE2O, UBE2S, UBE2T, UBE4A, UBIAD1, UBL5, UBP1, UBR2, UBR4, UBR5, UCHL1, UCHL5, UFD1, UFL1, UGDH, UGGT1, UGP2, UHRF1, UMPS, UNC45A, UPF1, UPF2, UPF3B, UQCRB, UQCRC1, UQCRC2, URB1, URB2, URGCP, USE1, USF2, USO1, USP10, USP11, USP14, USP15, USP19, USP22, USP39, USP7, USP9X, UTP14A, UTP15, UTP18, UTP20, UTP23, UTP25, UTP3, UTP4, UTP6, UTRN, VAMP7, VAPA, VAPB, VARS1, VARS2, VASP, VBP1, VCL, VCP, VDAC1, VDAC2, VDAC3, VEZF1, VIM, VIRMA, VKORC1L1, VPS26A, VPS26B, VPS29, VPS35, VPS45, VPS72, VTA1, VWA8, WAPL, WARS1, WASHC4, WASHC5, WBP11, WDCP, WDHD1, WDR1, WDR11, WDR12, WDR18, WDR26, WDR3, WDR33, WDR36, WDR4, WDR43, WDR46, WDR5, WDR6, WDR74, WDR75, WDR77, WRNIP1, WTAP, XAB2, XPO1, XPO5, XPO7, XPOT, XRCC5, XRCC6, XRN1, XRN2, YAF2, YARS1, YBX1, YEATS4, YKT6, YLPM1, YME1L1, YTHDC1, YTHDF2, YTHDF3, YWHAB, YWHAE, YWHAG, YWHAH, YWHAQ, YWHAZ, ZC3H11A, ZC3H14, ZC3H15, ZC3H18, ZCCHC8, ZEB1, ZFR, ZG16B, ZMPSTE24, ZMYM3, ZMYM4, ZNF185, ZNF281, ZNF326, ZNF384, ZNF592, ZNF598, ZNF687, ZNF787, ZNHIT6, ZNRD2, ZPR1, ZW10, ZYX
